Paper: PMC2676581
Gene lists read by software from the paper's tables and supplementary files (Rummagene). Names were converted to human gene symbols, whatever the organism studied; row order is not kept.

Column: v1.xml-Table_1-Unnamed_1
Genes (38): ACSL3, AKAP9, ASPSCR1, BRD3, BRD4, CANT1, CD74, CHCHD7, CLTC, CRTC3, CTNNB1, DDX5, EML4, ERC1, ETV6, GOLGA5, GOPC, HMGA2, HNRNPA2B1, HOOK3, HRH4, KLK2, KTN1, LIFR, NCOA4, PAX8, PCM1, PRCC, SFPQ, SLC45A3, TCEA1, TFG, TMPRSS2, TPM3, TPR, TRIM24, TRIM27, TRIM33

Column: v1.xml-Table_1-Unnamed_2
Genes (18): ALK, BRAF, ERG, ETV1, ETV4, ETV5, FHIT, MAML2, NFIB, NTRK1, NTRK3, NUTM1, PLAG1, RET, ROS1, TFE3, TFEB, TPR

Column: v1.xml-Table_2-5_Fusion_Partners_in_Prostate_Cancer
Genes (7): ACSL3, CANT1, DDX5, HNRNPA2B1, KLK2, SLC45A3, TMPRSS2
